Paper: PMC3192779
Gene lists read by software from the paper's tables and supplementary files (Rummagene). Names were converted to human gene symbols, whatever the organism studied; row order is not kept.

Column: pone.0026023.s002.xls-Sheet1-Gene_Symbol
Caption: Spearman rank correlation in the 14-gene ERBB2 signature (Spearman rank correlation is 0.45; see **Table S2**)  Gene signature predictive of ERBB2 status. The list of genes is divided into those with positive and negative correlation coefficients. Genes were sorted alphabetically by their symbol.(XLS)  Click here for additional data file
Genes (10): DIRAS2, F2RL1, TRIM26, ITGB6, UBTF, GRB7, IDI1, STARD3, SEC63, ERBB2

Column: pone.0026023.s001.xls-Sheet1-Gene_Symbol
Caption: Spearman rank correlation in the 24-gene ER signature (Spearman rank correlation is 0.50; see **Table S1**)  Gene signature predictive of ER status. Because the gene signature contains only genes with positive Spearman correlation coefficients there is no division based on the coefficients. Genes were sorted alphabetically by their symbol.(XLS)  Click here for additional data file
Genes (21): GREB1, AMFR, CA12, EVA1B, STC2, TFF1, ADCY9, ANXA9, SCCPDH, KCNK15, ESR1, KDM4B, SSH3, CELSR1, GATA3, CCDC170, GAMT, IL6ST, GFRA1, SCUBE2, TBC1D9

Column: pone.0026023.s003.xls-Sheet1-Gene_Symbol
Caption: Spearman rank correlation in the 51-gene PR signature (Spearman rank correlation is 0.44; see **Table S3**)  Gene signature predictive of PR status. The list of genes is divided into genes with positive and negative correlation coefficients. Genes were sorted alphabetically by their symbol.(XLS)  Click here for additional data file
Genes (50): SCUBE2, DBF4, BBS1, LRRC17, CMC2, PGR, KIF2C, KPNA2, KDM4B, SLC39A6, EVA1B, STARD13, MCAM, GFRA1, HJURP, DLGAP5, SLC7A5, CDC20, GATA3, CEP55, HPN, MAGED2, LPIN1, STC2, CENPN, GATAD2A, PSME4, LAMB2, GLI3, WDR19, CA12, MAPT, CENPA, MELK, TTK, LAD1, BCAM, PTTG1, DNAI7, MKI67, CDCA8, CCNA2, IL6ST, BUB1, PDE4A, DDX39A, AURKA, GTSE1, GAMT, LZTFL1
